Paper: PMC5378808
Source: Rummagene, which extracts columns of genes from supplementary tables. Genes are given as human symbols even where the study used another organism, and not in the table's order.

Column: mp201661x3.xls-Feuil1-Symbol
Caption: Click here for additional data file
Genes (1111): ABAT, ABCA10, ABCA7, ABCD1, ACHE, ACSL4, ACTB, ACTG1, ACTN4, ACY1, ADA, ADAMTS18, ADARB1, ADCY5, ADGRG1, ADK, ADNP, ADORA2A, ADORA3, ADRB2, ADSL, AFF2, AFF4, AGA, AGAP1, AGAP2, AGBL4, AGMO, AGTR2, AHI1, AKAP9, ALDH1A3, ALDH3A2, ALDH5A1, ALDH7A1, ALG12, ALG3, ALG6, ALG8, ALG9, ALOX5AP, AMPD1, AMT, ANK2, ANK3, ANKH, ANKRD11, ANKS1B, ANXA1, AP1S2, AP4B1, AP4E1, AP4M1, AP4S1, APBA2, APC, APH1A, APP, AR, ARFGEF2, ARHGAP11B, ARHGAP15, ARHGAP24, ARHGAP33, ARHGEF6, ARHGEF9, ARID1A, ARID1B, ARL13B, ARL6, ARNT2, ARX, ASH1L, ASMT, ASPM, ASS1, ASTN2, ASXL1, ASXL3, ATG7, ATP10A, ATP1B1, ATP2B2, ATP2B4, ATP6AP2, ATP6V0A2, ATP7A, ATRNL1, ATRX, ATXN7, AUTS2, AVPR1A, AVPR2, AXL, BAIAP2, BBS1, BBS10, BBS12, BBS2, BBS4, BBS5, BBS7, BBS9, BCAS1, BCKDHA, BCKDHB, BCKDK, BCL11A, BCL2, BCOR, BDNF, BICDL1, BIN1, BIRC6, BLTP2, BRAF, BRCA2, BRSK2, BRWD1, BRWD3, BTAF1, BTD, C12orf57, C4B, CA6, CA8, CACNA1A, CACNA1B, CACNA1C, CACNA1D, CACNA1F, CACNA1G, CACNA1H, CACNA1I, CACNA2D3, CACNB2, CADM1, CADM2, CADPS2, CAMK4, CAMSAP2, CAMTA1, CAPN12, CAPRIN1, CASK, CBL, CBS, CC2D1A, CC2D2A, CCDC88C, CCSER1, CCT4, CD163L1, CD38, CD44, CD99L2, CDC42BPB, CDH10, CDH11, CDH15, CDH22, CDH8, CDH9, CDK5RAP2, CDKL5, CDKN1B, CECR2, CELF4, CELF6, CEP135, CEP152, CEP290, CEP41, CEP63, CERS4, CGNL1, CHD2, CHD7, CHD8, CHKB, CHMP1A, CHRM3, CHRNA7, CHRNB3, CHST5, CIB2, CIBAR2, CIMAP1D, CLIC2, CLN8, CLSTN3, CLTCL1, CMIP, CNR1, CNR2, CNTN3, CNTN4, CNTN5, CNTN6, CNTNAP2, CNTNAP3, CNTNAP4, CNTNAP5, COG1, COG8, COL4A1, COP1, CPAP, CPLANE1, CRBN, CREBBP, CSDE1, CSMD1, CSNK1D, CSNK1E, CSTF2T, CTCF, CTNNA3, CTNNB1, CTNND2, CTSA, CTTNBP2, CUL3, CUL4B, CUL7, CX3CR1, CXCR3, CYB5R3, CYFIP1, CYP11B1, D2HGDH, DAB1, DAG1, DAGLA, DAPK1, DAPP1, DBT, DCTN5, DCUN1D1, DCX, DDC, DDX11, DDX3X, DDX53, DEAF1, DEPDC5, DGKZ, DHCR7, DIAPH3, DIP2A, DIP2B, DIPK2A, DISC1, DKC1, DLD, DLG1, DLG4, DLGAP1, DLGAP2, DLGAP3, DLX1, DLX2, DLX6, DMD, DMPK, DMXL2, DNAH10, DNAJC19, DNER, DNM1L, DNMT3A, DNMT3B, DOCK1, DOCK10, DOCK4, DOLK, DPM1, DPP10, DPP3, DPP4, DPP6, DPYD, DRD1, DRD2, DRD3, DSCAM, DST, DUSP22, DYDC1, DYDC2, DYNC1H1, DYNLT2, DYRK1A, EEF1A2, EFR3A, EFTUD2, EGR2, EHMT1, EIF4E, EIF4EBP2, ELAVL3, ELOVL4, ELP4, EML1, EMSY, EN2, EP300, EP400, EPC2, EPHA6, EPHB2, EPHB6, EPS8, ERBB4, ERBIN, ERCC1, ERCC2, ERCC3, ERCC5, ERCC6, ERCC8, ERG, ERLIN2, ESR1, ESR2, ESRRB, ETFB, EXOC3, EXOC5, EXOC6, EXOC6B, EXOSC3, EXT1, EZH2, F13A1, F2RL2, FABP3, FABP5, FABP7, FAM135B, FAN1, FANCB, FAT1, FBN1, FBXO15, FBXO33, FBXO40, FCRL6, FER, FEZF2, FGA, FGD1, FGFBP3, FGFR2, FH, FHIT, FKRP, FKTN, FLNA, FLT1, FMR1, FOLH1, FOLR1, FOXG1, FOXP1, FOXP2, FRK, FRMPD4, FTSJ1, FUCA1, GABRA1, GABRA3, GABRA4, GABRB1, GABRB3, GABRQ, GAD1, GADD45B, GALC, GALE, GALNT13, GALNT14, GALNT18, GAMT, GAN, GAP43, GAS2, GATAD2B, GATM, GCH1, GDA, GDI1, GFAP, GGNBP2, GIGYF1, GIGYF2, GK, GLB1, GLO1, GLRA2, GNA14, GNAS, GNB1L, GNPTAB, GNPTG, GNS, GOLM2, GPC3, GPC6, GPD2, GPHN, GPR139, GPR37, GPR85, GPX1, GRIA3, GRID1, GRID2, GRID2IP, GRIK2, GRIK3, GRIK5, GRIN1, GRIN2A, GRIN2B, GRIP1, GRM1, GRM4, GRM5, GRM7, GRM8, GRPR, GSDMC, GSE1, GSK3B, GSN, GSTM1, GTF2H5, GTF2I, GUCY1A2, GUCY2D, GUSB, HCCS, HCFC1, HCN1, HDAC4, HDAC6, HDAC8, HDLBP, HECW2, HEPACAM, HERC2, HGSNAT, HLA-A, HLA-DRB1, HMGN1, HNRNPH2, HOMER1, HOXA1, HOXB1, HPRT1, HRAS, HS3ST5, HS3ST6, HSD11B1, HSD17B10, HTR1B, HTR2A, HTR3A, HTR3C, HTR7, HUWE1, HYCC1, HYDIN, ICA1, IDH2, IDS, IDUA, IER3IP1, IGBP1, IGF1, IGF2, IKBKG, IL16, IL1R2, IL1RAPL1, IL1RAPL2, ILF2, IMMP2L, INPP1, INTS6, IQGAP2, IQSEC2, IRF2BPL, ITGA4, ITGB3, ITGB7, JADE2, JARID2, JMJD1C, JUP, KANK1, KAT2B, KAT6A, KAT6B, KATNAL2, KCND2, KCNJ10, KCNJ11, KCNJ12, KCNJ15, KCNJ2, KCNK9, KCNMA1, KCNQ2, KCNQ3, KCNT1, KCTD13, KDM3A, KDM4B, KDM5B, KDM5C, KDM6A, KDM6B, KHDRBS2, KIAA1586, KIF13B, KIF5C, KIF7, KIFBP, KIRREL3, KIT, KLC1, KLC2, KMO, KMT2A, KMT2C, KMT2D, KMT2E, KMT5B, KPTN, KRAS, KRT34, L1CAM, L2HGDH, LAMA1, LAMA2, LAMB1, LAMC3, LAMP2, LARGE1, LEO1, LEP, LIN7B, LMX1B, LPL, LRFN5, LRP2, LRP2BP, LRPPRC, LRRC1, LRRC14, LRRC7, LZTFL1, LZTR1, LZTS2, MACROD2, MAGED1, MAGEL2, MAGT1, MAL, MAN1B1, MAOA, MAOB, MAP2, MAP2K1, MAP2K2, MAPK1, MAPK12, MAPK3, MAPK8IP2, MARK1, MBD1, MBD3, MBD4, MBD5, MBD6, MBTPS2, MC4R, MCC, MCOLN1, MCPH1, MDGA2, MECP2, MED12, MED13L, MED17, MED23, MEF2C, MET, METAP2, MFRP, MIB1, MID1, MKKS, MKS1, MOCOS, MOCS1, MOCS2, MOGAT2, MPDU1, MPLKIP, MPP3, MRTFB, MSN, MSR1, MTF1, MTHFR, MTMR12, MTR, MTX2, MYCN, MYH10, MYH4, MYO16, MYO1A, MYO9B, MYOC, MYOZ1, MYT1, MYT1L, NAA15, NAGLU, NAXD, NBEA, NCKAP1, NCKAP5, NCKAP5L, NCOA2, NDE1, NDP, NDUFA1, NDUFA5, NECTIN1, NEFL, NELL1, NEU1, NEXMIF, NF1, NFIA, NFIX, NHS, NINL, NIPA1, NIPA2, NIPBL, NLGN1, NLGN2, NLGN3, NLGN4X, NLGN4Y, NOS1, NOS1AP, NOS2, NPAS2, NPHP1, NR3C2, NRAS, NRCAM, NRG1, NRP2, NRXN1, NRXN2, NRXN3, NSD1, NSD2, NSDHL, NSMCE3, NSUN2, NTNG1, NTNG2, NTRK1, NTRK3, NUAK1, NXPH1, OCRL, OFD1, OGT, OPHN1, OPRM1, OR1C1, OR52M1, OTC, OTX1, OXTR, P2RX4, P2RX5, P4HA2, PAFAH1B1, PAH, PAK3, PARD3B, PATJ, PAX5, PAX6, PCDH10, PCDH15, PCDH19, PCDH8, PCDH9, PCDHA1, PCDHA10, PCDHA11, PCDHA12, PCDHA13, PCDHA2, PCDHA3, PCDHA4, PCDHA5, PCDHA6, PCDHA7, PCDHA8, PCDHA9, PCDHAC1, PCDHAC2, PCDHGA11, PCNT, PCOLCE, PDE1C, PDE4A, PDE4B, PDHA1, PDZD4, PECR, PER1, PEX7, PGAP3, PGK1, PHF2, PHF21A, PHF6, PHF8, PHRF1, PIGL, PIGO, PIGV, PIK3CG, PIK3R2, PINX1, PITX1, PLA1A, PLAUR, PLCB1, PLCD1, PLN, PLP1, PLXNA4, PMM2, PMPCA, PNKP, POGZ, POLR3A, POLR3B, POMGNT1, POMGNT2, POMT1, POMT2, PON1, PORCN, POT1, PPFIA1, PPM1D, PPP1R1B, PPP1R3F, PQBP1, PRICKLE1, PRICKLE2, PRKCB, PRKD1, PRKN, PRODH, PRPF39, PRPS1, PRSS12, PRSS38, PRUNE2, PSD3, PSMD10, PTCHD1, PTEN, PTGER3, PTGS2, PTK7, PTPN11, PTPRB, PTPRC, PTPRM, PTPRT, PVALB, PXDN, PYHIN1, QDPR, QRICH1, RAB11FIP5, RAB18, RAB19, RAB2A, RAB39B, RAB3GAP1, RAB3GAP2, RAB40AL, RAB43, RAD21, RAF1, RAI1, RANBP17, RAPGEF4, RARS2, RASD1, RASSF5, RB1CC1, RBBP8, RBFOX1, RBM27, RBM8A, RBMS3, RECQL4, REEP3, RELN, RERE, RGS7, RHOXF1, RIMS1, RIMS3, RLIM, RNF135, RNPS1, ROBO1, ROBO2, RORA, RPE65, RPGRIP1L, RPL10, RPL15, RPP25, RPS6KA2, RPS6KA3, RTTN, RUBCN, S100G, SAE1, SATB2, SBF1, SCARA3, SCFD2, SCN1A, SCN2A, SCN4A, SCN5A, SCN7A, SCN8A, SDC2, SDK1, SEMA5A, SERPINA2, SERPINE1, SETBP1, SETD2, SETD5, SETDB1, SETDB2, SEZ6L2, SGSH, SGSM3, SH3KBP1, SHANK1, SHANK2, SHANK3, SHOC2, SHROOM4, SIK1, SIL1, SIX2, SKI, SLC12A6, SLC16A2, SLC16A3, SLC16A7, SLC17A5, SLC1A1, SLC1A2, SLC22A15, SLC24A2, SLC25A12, SLC25A14, SLC25A15, SLC25A22, SLC25A24, SLC25A27, SLC29A4, SLC2A1, SLC30A5, SLC35A3, SLC35C1, SLC38A10, SLC39A11, SLC46A1, SLC4A10, SLC4A4, SLC6A1, SLC6A3, SLC6A4, SLC6A8, SLC7A3, SLC9A6, SLC9A9, SLCO1B1, SLCO1B3, SLIT3, SLITRK5, SMAD4, SMARCA2, SMARCA4, SMARCB1, SMARCC2, SMARCE1, SMC1A, SMC3, SMG6, SMS, SMURF1, SNAP25, SNAP29, SND1, SNRPN, SNTG2, SNX14, SNX19, SOBP, SOD1, SOS1, SOX3, SOX5, SPARCL1, SPAST, SPRED1, SPTAN1, SRCAP, SRD5A2, SRD5A3, SRPK2, SRPX2, SRRM4, ST3GAL3, ST7, ST8SIA2, STIL, STK39, STX1A, STXBP1, STXBP5, SUCLG2, SUMF1, SUOX, SYAP1, SYN1, SYN2, SYN3, SYNE1, SYNGAP1, SYP, SYT14, SYT17, SYT3, TAF1C, TAF1L, TAF4, TBC1D24, TBC1D31, TBC1D5, TBC1D7, TBCE, TBL1X, TBL1XR1, TBR1, TBX1, TCF20, TCF4, TCF7L1, TCF7L2, TCTN3, TDO2, TECR, TERB2, TERF2, TET2, TGFBR1, TGFBR2, TGM1, TGM3, TH, THAP8, THBS1, THRA, TIMM8A, TINAGL1, TLK2, TM4SF20, TMEM138, TMEM165, TMEM216, TMEM231, TMEM237, TMEM67, TMLHE, TNIP2, TNN, TNRC6B, TOMM20, TOP1, TOP3B, TPH2, TPK1, TPO, TRAPPC9, TRIM32, TRIM33, TRIO, TRIP12, TRPC6, TRPM1, TSC1, TSC2, TSEN2, TSEN54, TSN, TSPAN7, TSPOAP1, TTC8, TTI2, TTLL3, TTN, TUBA1A, TUBB2B, TUBB3, TUBGCP5, TUSC3, TYR, UBA2, UBA6, UBE2A, UBE2H, UBE3A, UBE3B, UBE3C, UBL7, UBN2, UBR5, UBR7, UPB1, UPF2, UPF3B, USP45, USP9Y, UTP6, UTRN, VASH1, VIL1, VIP, VLDLR, VPS13B, VRK1, VSIG4, WAC, WASHC4, WDFY3, WDR62, WDR81, WDR93, WNK3, WNT1, WNT2, XIRP1, XPC, XPO1, YEATS2, YTHDC2, YWHAE, ZBTB16, ZBTB20, ZC3H14, ZDHHC9, ZEB2, ZMYND11, ZNF18, ZNF385B, ZNF407, ZNF41, ZNF423, ZNF462, ZNF517, ZNF559, ZNF674, ZNF711, ZNF713, ZNF774, ZNF8, ZNF804A, ZNF81, ZNF827, ZSWIM5
